Gene lists read by software from the paper's tables and supplementary files (Rummagene). Names were converted to human gene symbols, whatever the organism studied; row order is not kept.

Genes (18): IL1RAP, IL10RB, S100A9, CEBPB, RETN, TNFRSF1B, CHI3L1, MX2, CP, TLR2, GEM, CEBPD, IL1RN, SOD2, S100A8, S100A12, PMM2, CXCL2
Column: 1471-2164-14-46-S4.xls-IMMUNITY_GENE_SET-GENE_SYMBOL
Caption: differed in their positive and negative signs (i.e., -0.205, -0.229 and −0.211 vs. 0.593, 0.09**4**)  Additional file 4The GSEA analysis results of gene set of the first 20 genes with the largest positive loadings on the second principal component. This file shows Affy ID, description, gene symbol, rank in gene list, rank metric score, running ES, and core enrichment  Click here for file

Genes (11): PAK1, BCL6, CFB, IFIT1, CD1D, CD163, ADAM17, ST6GAL1, C1R, ADM, ARG2
Column: 1471-2164-14-46-S6.xls-Sheet1-Gene_Nane
Caption: Table 3. The detailed results for each gene are listed in the Additional file **6**  Additional file 6The raw data and statistical results for the results of qPCR analysis. Additional file 6 includes gene name, CT of infection and its average, internal control of infection and its average, ΔCT(inf), CT of control and its average, internal control of control and its average, ΔCT(ctl) and its average, ΔΔCT of inf and its statistical parameters, ΔΔCT of ctl and its statistical parameters, and p-value of t-test  Click here for file

Genes (1191): C5, IRF2, ORAI1, GPI, GNB5, IFNG, IL10RB, CFL1, SOD2, MAP3K1, EPB41L2, CLDN1, LGALS3, ADSS2, STAT5B, HCST, CCR1, PTPN2, IFI30, RCHY1, PTK2B, ROCK1, MAZ, RPS6KA5, HIF1A, PSMD10, KLHL9, DICER1, TREM1, CD47, IL1A, ADK, UBA2, C9, CTNNB1, ITGB3, THBD, MAPKAPK2, IFNAR2, PIK3R3, ARPC1A, BPIFA1, PELI1, TIAM2, CDH5, LCP2, IL2RG, PLG, IL21, NFATC3, CLDN11, DTX3L, HSPD1, PTPN11, LIF, UBE2O, PAK3, GIMAP5, CASP3, ATXN2, XAF1, PF4, NLRP1, PDE8A, PIGR, PCNA, MAP3K7, FTH1, UBE2A, UBR1, CFH, NFYB, RELA, SKP2, COTL1, NFYC, LCP1, RNF135, MX1, MUC16, CAMP, CCR5, SLC25A6, PLPP2, F2RL1, CTLA4, MYL7, UNC93B1, CXCL12, BAK1, GRB2, NPY, NGF, STAT2, SERPINC1, MAPK9, ADCY6, MTOR, APOA4, PPARG, UBE2R2, KLKB1, GRK5, UBE2E1, FGA, CCR7, ATP6V0A2, MIF, PROS1, C7, ITCH, IGF1R, CRKL, CDC34, BIRC3, LPIN2, TCIRG1, RARA, CAT, UBE2D1, TGFB2, GAD2, TNC, PIGA, PRG2, TNKS2, TRIM37, ANXA1, RPS27A, PROC, SAFB2, IGFBP3, VTCN1, CFTR, SERPING1, GSK3A, APP, RNASE1, P2RX4, GNG10, CASP2, PSMC3, TLR1, FBXO6, FBXO3, ELOC, TYK2, PRKCQ, MDFIC, SERPINA1, PMCH, CD34, JCHAIN, TENM1, LGMN, PKHD1L1, CHGA, NRP2, TRIM32, LBP, PRKCA, TFEB, CTSS, PNOC, HSF1, PSMB9, PAK1, MAP2K6, CD3E, MBP, S100A9, ATF5, GZMB, CERT1, SAFB, TLR2, NCF4, E2F1, ELMO1, EEA1, HES1, CD14, AKIRIN2, CTSB, ATM, SAR1B, SAA1, SCAMP3, CAMK2D, BIRC2, IL5, HLA-DRB4, ASAP3, DPYSL3, IFNAR1, ATF1, PLCG1, SP2, VAV3, F2, SH3BP2, CXCL6, MARCKS, OTUB1, DNMT3B, CLDN10, PIK3R4, NPPA, CLDN6, ZFP36, WASF3, POLR3C, WSB1, TAB2, MT3, EP300, KLRK1, RHOA, IL18BP, TUBB, IL1RAP, PLEK2, DBNL, ISG20, STAT1, DEFB103B, NFATC1, IL7, VASP, MYL11, PLA2G12B, PDE7A, CLDN4, PSMD13, HSP90AA1, PPP2R5B, CSF3, AKT1, VIM, SPHK2, RFXANK, IL16, PPIA, UBE3B, ADSS1, APOA1, ENAH, MIB1, RETN, HSPA2, CLN8, LTBR, BIRC5, OAS1, PTMA, KLHL13, PSMB10, RHD, HLA-DOA, VHL, UBR2, PRKD1, BDNF, TYROBP, GSK3B, CDC23, UBE2W, IRAK1, TINAG, SLC11A1, ITGA5, TNF, CXCR6, GAB2, PML, UBE2C, GNAI1, CREB1, NOTCH1, YWHAZ, GRK6, TRAFD1, KPNA1, HSPA8, SERPINF2, POLR2F, TOLLIP, TLR9, CAPZA1, CRYAB, KNG1, AGRP, TPO, KEAP1, FCGR3B, NFKBIA, SLC6A4, MAP3K3, TG, IL11RA, SPP1, FCGR3A, DNMT1, PLD2, TSHR, HLA-DRB1, CXCL14, SERPINA5, A2M, CUL3, CCL2, MARCKSL1, PIK3CG, ITGA6, POLR2H, ENPP1, PPP2R1A, IL10, IFI44L, IL6, FCN2, WAS, PSMD8, ELK1, SATB1, TNFSF10, MARCO, CSF1, PPARA, TGFB1, RAPGEF3, BMP7, IRF6, CSF2, NFIA, SIGMAR1, SAG, ERBB2, INPP5D, MAPKAP1, TBK1, SERPIND1, PTPN6, F12, BCL2L1, ADGRG1, ADM, IL6ST, SYN1, DET1, COL3A1, AHR, OCLN, C8B, USP18, EBI3, NDFIP1, JAM2, PSMB4, CDKN2A, IRF7, ARPC5, PSMF1, CXADR, TIA1, CD3D, YTHDF2, SOCS1, CDK4, TIAM1, STAT5A, CD86, DNM1L, CYBB, IL15, ATRN, CNTN2, TXN, FLT3, C1QB, PSMD5, PSMA6, IL2, IL33, SOS2, PSMB3, CD9, PSMA3, CD164, HLA-DMB, SLC16A1, CLDN2, UBE2J1, BLNK, ANXA2, NECTIN1, FBXW11, VWF, CLDN8, UBE2D4, C8G, SEC24B, PXN, SIGLEC9, ITGA3, ASB13, AKAP13, FOLH1, PLA2G3, PARD3, PIAS1, SP1, MAPK13, PRKACA, PPP2CB, F8, IFI35, PNMA1, IER3, ENPP2, PLPP3, LYZ, TP53, IFITM3, POLR3GL, IFITM1, PIK3CD, MYO10, CARD9, ARIH2, MT1E, PRKACB, EPHX1, FZR1, CTSG, IRF3, YWHAB, AQP3, PGLYRP4, UBA1, SPINK5, POLR1C, PIK3R2, FAS, CYP27B1, CCR9, CAPZA2, ACTN1, POLR2E, PRL, S100A8, OPRK1, ASAP2, HVCN1, CD46, PSMD12, UBE2E3, TAX1BP1, TGFBR3, AAMP, PSEN1, UBE2H, SEC24D, FBXO9, RAPGEF1, RYR1, ATF2, GNG5, ASB3, SP100, NPEPPS, MYD88, GNG7, DLL4, AKT3, PSMD1, CEBPB, MAPK12, RALBP1, FCGRT, ARHGAP35, THBS1, UBE2Q1, MAPK8, NOTCH2, TFF2, CPB2, HMMR, TLR6, GRK4, PAG1, CBLB, PSMD11, PSMB2, ARHGDIB, PJA2, MUC1, SMAD1, ADCY3, ENPP3, PPP2R5C, TAB1, TFRC, RNF25, PGLYRP2, PMM2, KLK7, ACTR1B, HPGD, HMOX1, SEC24C, UBE2J2, CTSC, PECAM1, PSMC4, TNFRSF21, SH2B3, SUB1, ADNP, ACTN2, FN1, B2M, STIM1, RPS6KB2, HSPA5, MAP2K2, PLA2G6, GYPA, AMPH, NFATC4, TCF12, IRF9, IL18R1, TOP2B, CIITA, PPP2CA, ALOX12, BPI, SPSB4, UBE2F, NCK1, FCGR2C, JAG1, PSMC2, IL4R, UBB, ANAPC13, UBE2V2, IFIT3, TLR4, PLEK, TGFBR2, RAP1A, NFYA, PIP5K1A, PSME1, F5, TICAM2, TXK, PLAUR, TAP1, TNFSF13, LGALS9, RPS19, CD44, CASP8, UCP2, AKAP9, UBE2S, HLA-DMA, GRK3, SH2D1A, STUB1, MAX, ADIPOQ, NCAM1, DNM2, ARPC5L, CD83, FCER1G, PTPRC, MAP2K4, RAC3, CUL1, GEM, CLU, C5AR1, CD5L, ATG12, VCL, ITGA2B, ADAM10, HYAL2, BDKRB2, CFL2, RFX1, LY96, IFNB1, LCK, IL2RA, BCL6, CANX, RAP1B, LNPEP, FBXO44, MYCN, CNR1, SUGT1, ADA, CAMK2G, HLA-DRB3, ZP4, SELENOS, PSMD2, RASGRP1, NFIL3, HSP90AB1, FBXO17, BLMH, ABL1, NLRC5, PTX3, S1PR1, JUN, TEC, ECSIT, TPI1, SERPINE1, CUL5, WNT5A, CLEC5A, IFIT2, GNG12, ARHGAP5, EIF2AK2, ANAPC1, UBA5, PDIA3, MAP3K13, GBP3, LEP, AGER, LAT, DNM1, IL36A, DEF6, C1R, PLAU, WASL, RIPK3, MAPKAPK3, AZI2, FASLG, SIGIRR, NFAT5, HFE, CADM1, POLR1D, UBE2K, GNAI2, BTRC, RPS6KB1, UBE2V1, RNF138, CLEC16A, DDX3Y, GNB4, SMAD6, UBE4A, UBE2D3, LTA, RIGI, TNFAIP1, IRF5, MMP7, YES1, PSEN2, EGR1, SERPINA6, BCAR1, SRC, KRAS, C1QC, PPP2R1B, CCL5, MADCAM1, FKBP1A, KITLG, CLEC1A, CCL16, RAC1, APLN, IL17A, CD55, DLAT, PCBP2, FLOT2, HRC, SLC9A4, HSP90B1, DCAF1, OTUD5, CNR2, DUSP5, PIK3C3, TINAGL1, PSMB1, PSMB6, SLAMF1, CUL7, PRKCB, CXCL9, MAP2K3, UBA3, UBE2Q2, ARPC1B, NFKBIB, HLA-B, FCN1, NCK2, PLA2G10, PACS1, IL12A, MASP2, RNF41, CD27, CD163, HECTD3, CCL27, GP9, MKRN1, FKBP5, CLDN7, NR3C1, CDC27, PSME2, LEPR, MMP9, PSMA1, SUMO1, CACNA1C, CD8A, IGBP1, CHI3L1, PJA1, POLR3A, CD79B, UBE2B, TFE3, KCNIP2, GJA1, PLXNB1, F13A1, HRG, PAK2, HLA-DRA, CSF1R, CLDN5, SELE, NOX1, IL18, CASP4, PSME4, ARRB2, AXL, HERC2, HM13, INHA, CD180, SPARC, CBL, LY86, TREX1, FBXO2, TRIM36, PPARD, CA9, CREBBP, CD80, UBE2Z, MAPT, C4B, RANBP9, TMEFF2, CMTM3, IFNA21, CDH1, DUSP6, RAF1, NRAS, CCL15, GBP2, MAPK1, VAV2, RNF144B, PRKX, NPR1, CD247, PSMB7, FCER1A, PRKCD, C1QA, MAVS, S100A4, VEGFA, ST6GAL1, TRAT1, TCF4, IL6R, GNB1, TAP2, LGALS1, ATG5, ITGB1, TMCO1, PLA2G12A, CCL25, RNF4, ADORA3, IRF8, NCF2, EVL, UBA6, PTPN1, PSMA2, PLCB3, TBX1, DZIP3, FLT1, PIK3AP1, SMURF2, TIRAP, PSMD3, PIK3R1, PUS10, CCL28, ANAPC11, ASB11, CCR3, RNF34, RNF19B, PPP3CC, ZMIZ1, SEC24A, RNF6, RICTOR, IL4, MYL2, FOXO3, ELP1, DNM3, CP, DDC, SPA17, MT2A, ZEB1, CDC42, SMURF1, RNASEL, TNFRSF17, ASB8, ADAR, ZP3, PSMA4, WASF1, XIAP, POMC, SCIN, PRKCZ, CSPG4, JAK3, CUL2, SEMA3A, PSMD7, CHGB, XCR1, VIL1, RALB, MYNN, CYBA, PPBP, ACTN4, ISG15, SELL, PELI2, ASB7, MBL2, PIK3R5, LBR, CXCL2, RAP1GAP, MBD4, LGALS8, TRIM5, NOS2, PAK4, UBC, PSMA7, PPP2R5A, PAK6, BMI1, CCRL2, GHRL, PSMA5, MAP3K8, GSTT1, EXOSC9, PLCG2, GATA6, UBE2L3, AFDN, TRIP6, AQP4, ZFP36L1, YDJC, TRADD, JAK2, EBAG9, ESAM, MCM3, NR1H2, TMED1, PPP2R5D, EXO1, SARM1, PREX1, CDC20, HSPA1A, OPRM1, BCL2L11, AMBP, CD2, EPOR, LTB, ACTG1, TRIP12, DLG1, UBE2M, VNN1, ITGAM, WFDC2, CFB, RNF123, TLR8, ID1, SMAD3, CAMK2A, CD40, HPX, BRD2, ARF6, F11R, INPPL1, USF2, TNFRSF1B, DDA1, PSMB5, MAP3K5, IL17B, PARK7, CD8B, TFPI, VIPR1, WASF2, SH2B2, CEBPG, HMGB1, XBP1, MMP14, HRAS, TRIM21, RXRA, HSPA4, GRK7, PRKCG, PSMC5, SPIB, CD1A, BCL2, WT1, TXNIP, CD1D, ARPC2, IGLL1, IL13, FOS, DPP4, MYLIP, TNFRSF1A, HLA-A, MAPK14, LIMK2, CR2, POLR3K, LAMP1, CASP1, DAXX, C1S, GLB1, CLEC7A, PROM1, UBE3A, VAV1, HCK, STAT3, POGLUT1, FRMD4B, PRKAA1, ATG7, GPR183, IP6K2, CFD, NEDD4, BLTP1, VCAM1, IRF1, MAP2K1, NCF1, PTK2, ENTPD1, PLCB4, TOM1, IL7R, FBXO21, ABCA7, ILF2, NECTIN2, SCARB1, KLF2, SEC23A, TAC1, C6, CD19, KLHL20, UBA52, ADRB1, MAPK7, ECI2, RPS6KA3, CDC16, MAPK3, CD69, FCGR1A, GTPBP1, IMPACT, SIRPA, POU2F2, F9, CORO1A, IFIT1, SEC13, NEU1, MPZL3, CCL8, EIF4E2, PLPP1, CTSD, LPP, GNG3, GNG11, DAPK1, LRRC41, RNF220, VSIG4, PRTN3, PSMB8, IKBKG, TAPBP, PLAT, PGLYRP1, MMP2, CTSL, STAT6, EXOC2, RPS6KA1, CLDN3, MME, GNG2, GNAI3, CALR, UBR4, TNFSF4, CYLD, FBXW7, CFLAR, PRF1, SCHIP1, PSMD14, PLA2G4A, IL27RA, IL12B, ITGB2, PPP3CA, FLOT1, ASAP1, TRAF2, CXCR4, GALC, JAML, SFTPD, PSMC1, DDOST, PTGS2, KCNA5, ARG2, LRSAM1, HUWE1, APOE, TPP2, FYN, CAMK2B, RBSN, PTGR1, HP, TIAL1, PSMD6, PRELID1, IL1RN, DDX3X, TRIM9, CFI, SPHK1, TRAF6, CCNDBP1, PSME3, JAK1, FGFR1, SAE1, ANAPC4, S100A12, CTSK, TRIM11, UBE2D2, CD24, SOS1, TANK, CD81, TSC2, CD200, SKP1, PLA2G1B, SEC31A, NOTCH3, CEBPD, POLR3D, CYSLTR2, GATA3, ERBB3, C1QBP, SOCS3, PDPK1, POLR2L, ADAM17, APOA2, MX2, HSPA6, CD40LG, SBNO2, SHC1, VTN, CFP, UBE2N, GNB2, PAK5, SYK, CYP1B1, OPRL1, YARS1, TNKS, C2, C4BPA, TKFC, TOP1, EGFR, MEF2A, PSMD4, EZR, ANPEP, ANAPC2, TNFAIP3, IL1R1, IK, MSN, PRKCSH, RAC2, FADD, ARPC4, PLXNC1, CNIH1, MAP2K7, PTPRK
Column: 1471-2164-14-46-S2.xls-Sheet1-Gene_Sym
Caption: reactome databases (see the Additional file 1), a total of 1,999 transcripts from the **2**  Additional file 2The corresponding list of Affymetrix probesets and 1,999 transcripts of immunogenes. By using the raw data provided by Dr. Hu, this file includes Affy ID, ITC ID, RefSeq ID, RefSeq Desc, Gene ID, Gene Sym, Tax, A2I Score, A2I Evaule, I2R Score, and I2R Evalue  Click here for file

Genes (18): CAMP, IFIT1, CXADR, ST6GAL1, CD1D, ARG2, LYZ, ADAM17, CD163, C1R, BCL6, ATXN2, CD1A, CD46, ADM, CCR1, CFB, PAK1
Column: 1471-2164-14-46.nxml--Vertices
Caption: this principle, we found that C1R had the largest betweenness score, and there were 1**2**  Rank of the betweenness scores of edges and verticesC1RARG2ADAM17CFBADMAHSA2ST6GAL1PAK1BCL6CD163CD1DIFIT1CCR1ATXN2CAMPCXADRLYZCD1ACD46

Paper: PMC3610166
